Paper: PMC12016065
Source: Rummagene, which extracts columns of genes from supplementary tables. Genes are given as human symbols even where the study used another organism, and not in the table's order.

Column: 13059_2025_3562_MOESM1_ESM.pdf-2-FAM38A
Genes (20): BST2, FMOD, FKBP11, SSRP1, SGPL1, PIEZO1, LIMD1, ENTPD8, MON1A, CYP19A1, QSOX1, IFI35, GLRX, VPS52, LGALS3BP, CSAD, PACS2, USB1, NOD2, CHST11

Column: 13059_2025_3562_MOESM1_ESM.pdf-4-Unnamed_0
Genes (20): JAZF1, MAP2K3, UBE2Z, GLRX, AMOTL1, PIEZO1, ATG16L2, CTSA, ENTPD8, ADK, CCNI2, SRRM3, ZFYVE21, HEXIM1, GPI, GPR132, ATP5ME, BST2, NWD1, TPI1

Column: 13059_2025_3562_MOESM1_ESM.pdf-7-Unnamed_7
Genes (17): IGSF11, SMAP1, TJP2, SNX20, CASS4, TCEA2, ZEB2, EHD2, HINT2, HDAC4, MMEL1, NANOS3, DGKI, DDO, CD300LB, PTGDS, CASZ1

Column: 13059_2025_3562_MOESM1_ESM.pdf-8-Unnamed_7
Genes (29): MARK2, DDO, LAG3, WDR17, TRERF1, TJP2, DGKI, IGSF11, CASZ1, PTGDS, HINT2, HDAC4, SGSH, ZEB2, ALDH1A1, CASS4, SMAP1, NRARP, MMEL1, NOD2, TECR, TCEA2, SLC50A1, NANOS3, SNX20, ACBD4, NFKBIZ, CD300LB, SSRP1

Column: 13059_2025_3562_MOESM1_ESM.pdf-9-KLHL21
Genes (39): RBM19, HLA-DPB1, TEDC1, SLC1A5, CSF1, GPR132, LAMA5, KCNQ1, ABCA2, USB1, VAC14, FTO, FHL5, ZNF423, FAM53B, ABHD14B, NFIX, IGSF9B, DNAJB2, HM13, JAZF1, ADGRB1, SIGIRR, LONP1, PIEZO1, S100A6, RALGDS, ACACA, C1QTNF1, TNF, ACSL5, BTBD16, H2BC11, EIF4EBP2, CTSA, NHSL1, LRRC23, PI4KB, EPS15

Column: 13059_2025_3562_MOESM1_ESM.pdf-10-AP4B1
Genes (35): TECPR2, ABCC4, CHST11, SLC25A22, CHMP6, LSM4, PLK3, ZNRF2, FANK1, TCAP, ZNRF3, LIPT1, C1RL, ATOH8, NR1H3, ATG16L2, GIT1, SIL1, PIEZO1, NDUFS5, TMEM79, TTF1, FHL2, PPP1CB, DGKZ, CSAD, PDCD1LG2, PLAAT4, SUSD6, TENM2, RCAN1, OTUD7A, DDO, CROCC, STX1A

Column: 13059_2025_3562_MOESM1_ESM.pdf-11-CHMP4C
Genes (40): ASL, CNTN1, RECQL5, VOPP1, GPI, VWA7, KLHL35, EDARADD, IFI35, AAAS, NR2E3, RNF180, ZBTB37, TCAP, IGDCC4, CCNI2, PODNL1, GHDC, TNF, ABHD16A, HEXIM1, LIMD1, SEMA6B, VWA1, LIMCH1, RASSF5, LDB2, NUP93, PTBP1, FCRL1, BCL6B, CPLX2, APOL1, ZCWPW1, ERCC1, TSPAN18, FGF1, CCND3, MECOM, PEA15

Column: 13059_2025_3562_MOESM1_ESM.pdf-12-FJX1
Genes (41): TNF, ARHGAP35, MON1A, LGR6, RNF111, ADIRF, ENTPD8, TUBA1B, BLTP3A, SLC37A3, MYLK, ENGASE, ULK3, IP6K1, TRPM5, IQCE, NENF, CYP19A1, PARP3, PHF19, RECQL5, ABHD14B, SGPL1, C1S, ERC2, PXN, GPR132, B4GALT2, TTC16, DZIP1L, CLCC1, CBARP, FAM3C, KLF9, NFIA, AKAP8L, EMC3, DMTN, KIF22, AGAP2, GPR142

Column: 13059_2025_3562_MOESM1_ESM.pdf-13-DDO
Genes (40): BST2, MBP, CD83, FAM110A, CNDP2, COL11A2, ZBTB7B, RNF180, ABHD16A, SRRM3, TRPV4, SLC27A1, BLOC1S2, GUSB, PRDM10, ADGRA2, UBAC2, ANKRD29, MAP2K3, ELOVL2, NWD1, RARG, LRRN4CL, FRMD8, NLK, FAM162A, ZFYVE21, TMEM14A, NOSTRIN, DNAI2, GNG12, MAP3K5, PRKG2, TPCN1, P4HTM, CHST11, PLA2G4D, RGS2, GLRX, PRICKLE2

Column: 13059_2025_3562_MOESM1_ESM.pdf-14-CHST3
Genes (36): TMEM62, PGAP3, CSNK1D, SIL1, BTBD3, IL12A, ZFYVE21, ADK, ZFPM2, UBA7, LY6G5C, LRRC23, AKAP8L, PIP4K2B, MSI2, TRIM56, TNF, HNRNPUL1, NWD1, OBSCN, LIMD1, IPO8, KCNK10, GALK1, SPATA20, DSN1, HDDC3, ATP13A2, QSOX1, CC2D2A, CASP8, FKBP5, BOC, VPS52, PXN, HTR4

Column: 13059_2025_3562_MOESM1_ESM.pdf-15-PSTPIP1
Genes (37): SLC35G2, TTC12, BCO1, COL1A1, ADAMTS6, ELOVL2, C1R, PRDX5, FHL2, PYROXD1, PNKD, NKIRAS2, GRIK3, CSRP1, CD46, LRP5, KIRREL3, SEMA3B, ANKRD6, BLOC1S2, AHCYL2, CBX7, RUNX2, GLRA3, PRR16, SPTA1, EIF1, AP1M1, ARIH2, RIOX2, PHKG1, PACS2, WLS, TRIP6, C3orf18, L3MBTL4, FKBP11

Column: 13059_2025_3562_MOESM1_ESM.pdf-16-Unnamed_0
Genes (37): ABI3, ATP5ME, INPP5J, COMTD1, SYNGR3, AKAP8L, KRT17, SCAP, TNFRSF25, FDX2, NRP1, NFIC, DKK3, ACBD4, CCL1, ATP6V0E1, LIMCH1, VPS37C, CTSF, RUNX3, PIEZO1, TPI1, UBASH3B, NRCAM, NRXN2, HCFC1R1, NOD2, RAD21L1, PSME1, UBE2Z, PODNL1, LGALS3BP, PIK3R2, BLOC1S2, RHOJ, MAP2K7, AMOTL1
